Source: Rummagene, which extracts columns of genes from supplementary tables. Genes are given as human symbols even where the study used another organism, and not in the table's order.

Genes (9): PIK3CB, SRC, PIK3CA, EGFR, JAK2, PIK3R1, PTPN11, PTK2, GAPDH
Column: 12906_2025_Article_5159.nxml-Table_1-Gene

Genes (8): PTPN11, PTK2, EGFR, PIK3CB, PIK3R1, JAK2, SRC, PIK3CA
Column: 12906_2025_Article_5159.nxml-Table_2-Target

Paper: PMC12645755
